Source: Rummagene, which extracts columns of genes from supplementary tables. Genes are given as human symbols even where the study used another organism, and not in the table's order.

Genes (20): ELMO1, ERC1, NLGN1, OSR2, CSNK1G1, SSBP2, GABRQ, PRKD1, AKAP5, E2F2, IL1A, TENM2, NCR3LG1, SBF2, HBEGF, EPHA3, PSD3, IL17RB, ZNF844, MLLT3
Column: 1475-2867-12-14.nxml--ET-770_Derivative_the_Compound_3
Caption: treatment with each chemical compound (Figure 4). The compound 3 reduced the expression of 4**1**  Top 10 genes downregulated or upregulated in U373MG cells following exposure to anti-cancer chemical compoundsGene SymbolPSD3MST131PLCB1EXOC6BELMO1DPYDDIAPH2PDE1CFAM172AFRMD5DENND2CZNF844HBEGFOSR2LRRTM2TSPYL2TLCD1RHEBL1GABRQ

Genes (20): PRKD1, AKAP5, NLGN1, OSR2, TLCD1, ZNF684, PTPRZ1, CDC25A, EPHA3, GPATCH4, HBEGF, SSBP2, TENM2, SLC25A19, CHAC2, ZNF844, PSD3, CD180, ELMO1, CASK
Column: 1475-2867-12-14.nxml--Unnamed_5

Genes (19): DENND2C, HBEGF, TLCD1, DPYD, RHEBL1, LRRTM2, ZNF844, NRG1, ARB2A, PDE1C, GABRQ, TSPYL2, FRMD5, PLCB1, OSR2, ELMO1, PSD3, DIAPH2, EXOC6B
Column: 1475-2867-12-14.nxml--Unnamed_9

Paper: PMC3441782
